Gene lists read by software from the paper's tables and supplementary files (Rummagene). Names were converted to human gene symbols, whatever the organism studied; row order is not kept.

Genes (1151): SEL1L3 ST3GAL1 PIP5KL1 ZBED6 TNFRSF19 NEK11 BAG1 PCBD1 PVRIG ABHD4 CYP2U1 SYCP2 LIPG TMEM130 RHOH IFITM1 CAMK1 SERPINB9 POU6F1 ASGR1 CEP55 MMP23B SLC25A18 PCDH1 CCDC39 CHRM1 CCL22 SEMA3F LRRIQ3 RAB6B CLEC2D CTIF PCYOX1L RGS12 STIMATE-MUSTN1 GATM CLHC1 PLLP PIM2 NBPF6 MARCKSL1 NEK8 TYRO3 HMGCS1 MC1R ACP3 KRT9 FYN DBN1 TNFAIP2 ASIC3 RRAGD CFAP20DC SMPDL3B NDE1 HSPA4L RBM43 DBNDD1 TMPRSS3 FITM2 CDX1 BCL3 PALM TMEM170B SPC25 ANK1 UCN CYP19A1 VANGL2 BPHL VSIR TMEM160 SERF1A C2orf92 SOHLH2 ANKRD65 LDAF1 SOWAHC NINJ1 NRK CASQ1 HMCN2 OXTR SOBP CSGALNACT1 MGAT3 FBLN5 ASPHD1 RNF157 ALDH3B1 CRABP2 NFIB AFF1 MYL4 EEIG2 CHRNA5 EFCAB12 JUN ACSS2 PWP2 LRR1 ISLR2 TTLL13 SLFNL1 RWDD2A NUAK2 CGA ITGB2 CDC42EP2 LMF1 RAB6C VTCN1 GLB1L SETBP1 USH1C CXorf49 PARD6A H2AC6 IL1RAP DNAI4 WRAP53 FMNL1 ATP2A3 MAP2K6 LOXL2 STOX1 NUDT18 EPB41L4A CCDC81 TMC4 GTSE1 FAM162B AKAP3 CLK1 S100A4 ENPEP TBC1D3C NDRG1 CSRP2 ANXA8 KRT71 DLG5 TEX14 TESK2 CDH3 GASK1A MAPRE2 SPDYE5 PLIN4 ANPEP STAT2 SPAG1 ZNF283 BBOX1 SPDYE3 GSTM2 SOCS2 CD47 LGALS16 CKM IFI27 THRA CCDC13 OVGP1 ACACB SLC25A20 PRKCZ IFI35 CDA TBC1D10C AVPI1 POLR1G PEX11G GCNA C15orf62 EIF4EBP1 HTRA4 HEATR4 SYNPO2 STMN1 CCDC180 CYP3A4 COLGALT2 SAP30 ISX PCDHA3 EBI3 NUPR1 SMIM14 SLC7A9 SMTN SLC22A11 SLFN5 C17orf107 PLCH1 SAMHD1 DENND2A USP43 MTARC2 PCDHA4 IL17RD ITGB8 GSTA4 SCML4 TAGLN2 PRKAG2 TST TLE6 HSPA14 SDCBP2 IQSEC2 FKBP7 MCAM AXDND1 TSPAN4 TXNRD3 TSHR IL1RN RNF223 VNN2 TREX2 BEAN1 ARG2 ASB16 ST6GALNAC2 DSEL CABLES1 AMH CD109 OIP5 ST20-MTHFS HLA-F CFAP210 ZNF324B TP53TG3 RIMS3 UNC79 APC2 TNNI1 PMF1-BGLAP KIF20A IKZF2 MDH1B NUDT12 BBS1 BCL6 HAS3 SPMIP8 NOL4L TMEM272 NR4A1 ENHO IL20RB PRKCE HSPB7 TMOD2 PLK1 TRIM43 PIK3IP1 SLC8A3 CNIH2 ZNF709 EPS8L1 KREMEN2 MXD1 QSOX1 SPN NPIPB15 ERVV-1 ERMAP CLYBL SOX7 SPSB4 BLNK NANOS1 CYP2F1 PAQR6 AVIL LRRC8D LRRC32 PYCR1 TFF1 LONRF2 TNFRSF1B PCK2 SLC67A1 MFSD6 TSPAN9 LCN12 POU2AF2 CEMP1 TNFSF14 ANKRD23 HMCN1 H2AX ZNRF3 IFITM3 MYO1F SAXO3 CFB GABARAPL1 ANKFN1 KIFC3 CFAP74 SULT1A3 HSPB6 TACC2 AQP3 CTF1 FAM229B SLC25A35 PSD4 ERVFRD-1 CCR7 GDPD4 IFT43 GGT1 RTKN2 TCF7L1 NLRP7 CRYAB MCF2L PRDM11 NUCB2 H2AC11 SP7 MRGPRF TNNT3 TP63 SOWAHB ARHGAP40 ADISSP TUBA1B RAB40B SLC6A4 PIP5K1B UHRF1 ARHGAP4 CBX1 C6orf52 DNAAF8 JAML NHERF2 H6PD LIF SLC7A8 DYNLL1 TIMP2 PRKCH BTN2A2 SLC4A11 MYOD1 MGAT5B MYH7B ZIM2 REEP1 ZNF254 CSF2RB OAF CCDC169-SOHLH2 SLC15A2 FYB2 TMT1A RFX7 HAVCR2 ATP11B HEG1 ATP8B2 CCDC17 PLA2G4B LETM2 H2BC5 TMEM184A ACAD10 ABRAXAS1 FAM117B SAT1 IDS CPEB4 MAP3K6 BEND6 RAB3D NICN1 ANXA1 PRRT3 SLC5A2 SLC68A1 ODAM BMP4 TBC1D3 ADAM15 C1orf162 CXorf65 GOLT1A TSSK3 HPN TNNT2 KCND1 RASGRP2 PHACTR1 MROH8 CSF2RA TMEM268 MYLK3 KCND3 MT2A ESR2 RGPD5 YPEL2 BBX FBL ZNF286A CRIP1 KIF21B CD59 FOXP3 S100P ULBP1 CRAT ADM FEZ1 BIN2 SARM1 ZCCHC24 PEG3 EHD3 CENPA INSL4 ST6GALNAC4 PIPOX TNFRSF13C HS6ST2 TNFSF10 ERVMER34-1 PHF19 TCF3 SLC25A16 GFAP SLN NXPH4 AKR1A1 LRFN1 CREB3L2 ABHD14A-ACY1 MYADML2 TNFAIP3 GREB1 HAPLN1 WIPI1 GAPDHS ZNF425 PBX3 TRIM6-TRIM34 H2AC25 ARL4C AQP2 TGM2 ARHGAP39 TMEM51 LYPD2 SYCE2 NRGN TGIF2 ERVV-2 DPP7 SAPCD2 FSTL1 DNAAF4 ZNF395 SACS GALNT6 FOXD2 SHROOM4 FSBP H2AC19 REM2 STON1 C4orf36 VLDLR PIGV ABTB2 VKORC1 AFAP1L1 SOCS3 TSC22D3 FAM111B FGF18 ADAM19 BCO2 HES7 CAPN3 SUGCT IRF8 MEX3A ARRB2 CGB7 TES ANKRD34A HOXC6 PARP3 PTGES3L-AARSD1 EIF5AL1 CHRNB1 SMARCA2 PIF1 SLC38A3 GYG2 ACOT2 GNAL HSD11B2 CYP2E1 CFAP418 ADPRHL1 APH1B FAM227B ITGA7 HNRNPD JMJD7 DHRS1 GLB1L2 FNIP2 FAM216A KLHL31 RWDD2B ATL1 CRYL1 CEP85L DOCK4 PDLIM7 CMYA5 TUBA3E ABLIM2 FAM89A GOLGA7B MMP2 RP1L1 HYI NLRP9 SFXN5 NEO1 RUMY3 NECTIN1 TMPRSS9 METTL23 SHD AP3B2 ZSWIM5 NEU1 DNAH5 BCAS1 ADGRE2 RENBP SMAD6 ENDOU ACOT1 HSF4 SPEG WASF1 RNF141 SLC2A4 MLPH NTF4 LARGE2 EIF3CL WIPF1 CASP4 NEDD8-MDP1 KLF6 FBXO36 CUZD1 FAM171A2 SLC35E2B RSPH3 CDCA3 CROT EPB41L4B BAHCC1 RHOBTB2 GNG13 RNF217 CSF3R PAPLN ORAI2 LRP8 ST8SIA4 TMEM45B SERPINI1 ATP13A4 CALHM2 ADGRG1 SYT17 IRAK1BP1 TTC14 RGS6 WNT3 GDPD3 TEX22 H4C5 NPNT CDRT4 CXorf49B THBS3 TMEM134 DNAJB5 ABLIM3 DAPP1 SATB1 HMGCL SERPINB1 TREH SERINC5 CCDC159 ABO ADGRL1 CLMP HAND1 SLC26A2 CLMB HOMER2 GLRX NUDT7 CTXN1 SPRY4 TECTA SLC16A10 PADI2 CRYBG2 PPAN-P2RY11 PDK2 ADA MCC ARX TSPAN33 SPATA20 MST1 KIF12 TMEM187 CGB5 AURKA CDYL2 IVD WNT10A SLC45A3 SMIM11 WDR31 ICA1 SMOC2 TRIM36 PSPH SAMD10 ZBTB7C TMOD1 CDR2L SULF2 PTH1R H4C9 ABCC4 NRL TBC1D30 FABP7 SPOCD1 ASNS SLC34A2 SLC66A3 ICAM4 CFAP263 CNGB1 PLD5 LURAP1 PPP1R15A TMEM154 AURKB CREB3L1 FOXP1 HMGN3 PGF AMER1 CACFD1 KRT24 ARHGAP31 NR4A3 INKA2 RAPGEF3 MTSS2 OTOA ATOSA ATP1A4 C6orf141 RPP40 ASIC1 APOBEC3F IMPDH1 PSIP1 CGB3 ANO10 TMEM67 CATSPERD DENND10 KRABD1 PEG10 ACYP2 HNRNPH3 LYAR C10orf95 ABHD6 IGSF8 CLVS1 PLB1 STC2 CHEK2 OBSCN MPI C12orf76 DHFR2 MMP15 ATF5 DUSP1 SMIM45 EPS8L2 RCSD1 MPO LITAF CSTA SERPINE1 TSPAN11 FAM131A FAM151A OPN1SW COL16A1 C11orf65 KCNH8 LY6G6C TRIM66 SMIM29 DNASE2 GLDN VOPP1 ADAM8 ANOS1 DPF1 DDIT3 ELMOD1 CFAP70 ARHGEF40 VWF PSRC1 SLC43A1 HSPB1 PSAT1 RIOK3 APLP1 SSPN DIO2 MUC19 EFR3B RAC3 MORN4 TSPAN10 PLEKHG1 ST6GALNAC1 RAD51D FOSB ARRDC2 CAPN14 NEDD9 FUT1 GSTA3 TSKU INPP5D CDH5 EFNB1 ARSB DRC12 PARD3B RIBC1 ABCA5 KYAT1 SPAG8 RGL1 F8 ACOX2 RAB36 OSR2 SRGAP3 TTYH1 ODAPH LRRC23 CBLN1 CALCOCO2 GPR153 PCDHA5 SMAD1 ENTREP3 KATNB1 TMEM158 PXYLP1 RFLNA RNF125 LRRN4 TREM1 CASTOR2 HGSNAT TMLHE LRRC27 SCART1 SBK1 CARS1 CAPN12 TYW1B CHPT1 OPLAH RHOBTB3 CLBA1 PALM2AKAP2 HSFX1 DDX60 PRSS27 ZC2HC1C HEYL IFRD1 IRAK3 CSPG4 ZCWPW2 PBX1 DNHD1 ANKRD37 SEC14L6 PRAF2 CCNB3 CNGA4 XBP1 FBLIM1 IDH1 GPT2 NME1-NME2 TMEM182 SLC22A15 GPD1L H2BC21 SH2B3 PGAP6 PTCHD4 RHBG BIN1 ZNF816-ZNF321P PRB3 ANXA8L1 ARHGEF37 H4C8 NARF OXLD1 C16orf46 FHOD3 MYBL2 ARSG OLFML1 PLXDC1 PMAIP1 PLAAT3 FMNL2 ESRRG LGALS9 C8orf58 VMA22 HSD17B14 MAPK4 GGACT TSSK6 PDXP TMEM80 CERCAM LOXL3 FOXL2NB ACTL8 ZC3H6 TMC7 RBKS SEPTIN3 OLFM2 TRIM39-RPP21 AK7 DGKH CD9 ELOVL7 SLC6A12 MIB2 B9D2 GPM6B SPDYE11 ZNF155 NOS3 KCTD1 CENPE STS CD72 ANTXR2 PHLDA3 TRIB3 MYB LYPD3 TSTD3P BTBD19 IDNK NFIA MTHFD2 FXYD4 DMC1 PPFIA4 SFN LRRC10B KNDC1 CATSPERG DSC1 ELF5 PTTG1 MSX1 RIPOR2 HSPB8 HEPHL1 CDKN3 MEOX1 ZNF333 NLGN2 CNFN CORO6 TLR6 TPTE ART4 L1CAM DNASE1L3 MSMO1 OPN3 C5 SLC16A5 AGL AMOT LRP4 SPRED3 CEACAM1 SPHK1 HSD11B1L STOML1 BCL6B MYCT1 FLRT2 NEDD4L SLC7A11 SRM STEAP1 EID3 ZMAT5 ADAMTS13 PELI3 TP53TG3D OR8S1 IL27RA MEX3B ZNF860 GPCPD1 CEBPD CDK5R2 KRT23 ALOX12B SH3TC2 NCMAP LFNG OVOL1 PGM2L1 MUC4 TREML2 TBC1D16 TTC23L NRN1L STAG3 FZD4 POLE2 NCCRP1 H4C15 IFNLR1 SHISA9 SH3BP2 GPHRA THNSL1 DDIT4 PRKX TBX2 PLPP1 TMEM35B MCCC2 PKD1L2 SNRNP25 DNAH6 HYPK SMAD9 NKX6-3 ADM2 ATR PCED1A GPRIN1 COL17A1 GCNT1 CTH ARHGAP25 GCHFR MDGA2 CDC20 ANXA6 PITX1 KRT15 VEGFA TIGD6 ACSL6 CYS1 FBXW8 ALPL H2BC12 C1orf115 RORA DUOX1 ID1 MTSS1 ZNF862 PBLD TREX1 NMNAT1 MIF PCDHA7 GSAP AHDC1 ARID5A CACNA1F ATG9B RSKR LRRC3 NAB2 SELENOM GPR135 ATPSCKMT TH ADHFE1 CEP295NL PPM1B ZMYND12 LMOD2 BHLHE40 ZNF576 PTK2B TROAP IL26 LDHD NMNAT2 TULP1 TRIM34 NAV3 MPPE1 SLC25A42 CARF AMY2B VMAC MNX1 SPINK4 ZNF214 H2BC15 CCDC86 ARID5B FOXO4 GALNT7 GSDMD EPN3 THSD1 MVD YBX2 ZFYVE1 CYRIA ALDH3B2 CPM GBP2 SLC25A45 ADGRL3 CCDC88A ERF ESPN GALNT4 POC1B-GALNT4 SIAE GABBR2 SLC1A4 SPATA17 SLC16A4 LDHA ASXL3 CDRT15 PRODH FOS NTAN1 FIGNL2 FBXO4 GPR137B SLC2A14 POLD4 PNPLA2 GLRA2 ID2 STMN3 URGCP ABCB9 TLCD5 IGDCC3 SLC2A11 FAM47E PCDHA2 SCRN1 PRSS57 TAF6 MTUS2 TRPV2 AKNAD1 ANGPT4 FAM219B ADAM11 ZNF584 LYST ENG C7orf33 FOXH1 IFT56 SPTSSA CMTM7 TCAP GRK5 CYB5D2 FOXC1 IL10RB ESPL1 CCR10 HEBP1 CASP14 TSPAN8 EXD1 ELMO1 CTBS CLK4 ACSL4 MXD4 LAMP3 ATP6V1B1 ACKR3 BCAN PLAC8 NCKAP5L H2BC17
Column: 41416_2020_891_MOESM2_ESM.xlsx-A_-_Gene_expression_FC1_5-Unnamed_12

Genes (1000): FANCG RECQL4 H2BC21 JPH2 CFAP70 FERMT1 GINS4 PLA2G4A IL34 NDC80 CDK2 CENPU STIL MSX2 HELLS C17orf107 DLG2 RPP40 CCNE1 IDI1 KLHL41 SAPCD1 KRT19 STMN1 PLK4 OXTR SYTL4 SLC40A1 TYMS AKR1B15 RXFP1 SQLE CCND1 CDT1 GPR183 MMS22L ACAN HSD17B7 AURKA ISYNA1 HJURP DHCR7 SNAI3 FBXO16 ADAMTS6 ARHGEF26 C8orf44-SGK3 SYT12 TTC29 JUN CDCA7 ZNF843 TMEM39A TRPV1 HTR1F POLA1 CSPG4 TLR9 IL33 FADS1 TSPAN2 ELAPOR2 PHACTR3 SEC31B DYSF BLM CCDC167 ZNF385C PF4 DUSP1 ADGRG1 PTHLH ITGB7 PPP4R4 TNFSF10 ABHD14A-ACY1 ANKMY1 HMGCS1 TPX2 ARMC12 PLS1 NCAPG2 E2F2 PREX2 NACAD SMC2 PNMA8B PRTG RNFT2 CDCA5 RASSF5 CISH ZNF850 DHCR24 DDIT4L C11orf52 SCG5 ZNF813 ANGPTL4 ANKRD37 ARPC4-TTLL3 CDCA4 AXIN2 RBM14-RBM4 LRRC37A3 ZRSR2 SLCO2A1 PEDS1-UBE2V1 SLX1A INAFM1 TIMELESS NREP AMT DES STARD8 CYP4V2 ANKRD7 BOLA2 HSPB3 BMF LRRD1 BCAM ST6GALNAC5 TYSND1 ARHGAP22 PSG4 ARVCF TMPO ACBD7 ANLN MUC1 PDGFD STX11 CCNA2 RBM38 ZNF660 METTL25 PIANP AOC2 SULT1A4 OLFML2B GPR137C TROAP SLC16A9 IL12A KRTCAP3 ENPEP RAB6B NUSAP1 SYNPO2 MYOCD KNTC1 MGLL MCM8 TUB ZNF526 SOCS1 DNAJC22 MARCKSL1 TSPAN33 TTC14 LRP2BP CEP55 ZWINT PPP1R15A DMC1 TBC1D30 UHRF1 LAMA1 SLC20A1 CFAP206 STAG3 MEOX1 ZNF492 GPR173 DGKB ZNF883 IRAG1 ULBP2 NDRG4 SYNGR2 KIF5C EEPD1 DIRAS3 NR4A3 NFE2 GAS1 DBP DUSP5 ST8SIA1 ZNF467 PGF SRPRB CDC6 GOLGA6L4 FRMD5 H4C16 EPHB1 GOLGA8O TBC1D3 SPDYE18 PLGLB2 PHLDA2 B9D1 TGIF2-RAB5IF ABCA1 IDNK PKMYT1 SLCO4A1 SELPLG SLC17A5 LRP8 RGS4 FAM110A TWIST1 PODXL C1orf21 ZMYND10 SPON2 RIPOR2 AKAP5 FIGNL2 ANG KIF14 HORMAD1 NOX4 DBNDD2 KCNC1 PDE11A ANO3 CDR2 HMGB2 EN1 IL18R1 CENPM CDH23 CENPE TMEM187 ADCK1 PRIM1 HYPK GPR35 TUBB2B CGREF1 KRTAP2-3 CAMK1G AUNIP NR4A2 QPCTL LYN RASA4B PLPP5 NPC1 SMPD3 ACTR3C ODAD4 SFXN4 ACKR4 NRGN ABHD14A GPAT3 C3orf80 TXNDC16 SLC39A7 NEIL3 ADRA1D FAM53A ANXA8 ENTPD1 PCSK9 GJD3 TMEM160 HAUS8 MCM5 FOXM1 AK5 S1PR3 AOPEP LSR OPCML GPRC5A BRIP1 GDF5 MCAM CEMP1 GUCY1A2 ZC3H12D MROH7 FAM222A PCDH8 RNASE4 GPRC5B KNL1 KIF4A ANKS3 PCDHB15 MAP3K1 ARSI HDDC3 CDK15 ASF1B MCM2 PDGFRL NKD1 LHX9 ASPM CHAF1B RRM2 SERTAD4 CTXND1 TMEM158 ESM1 GINS2 SLC38A5 DAZL RUMY3 CENPQ LIMCH1 SNCAIP MORN1 NCF2 SHCBP1 RIMS1 DSCC1 SEC13 MMP27 CHST6 DTX4 HSD17B14 HMGCR ZNF195 FOLR3 SLC13A4 PRSS3 VASH2 PNP IVL IL3RA RIMBP3B CHD7 RAB15 CNIH2 SYTL2 SGO1 GDPD3 FAM229A RBL1 RNF128 PDK3 JMJD7 PLEKHN1 TCF7 IGFLR1 E2F1 TAFA2 RAD51 PRAG1 POLQ C21orf140 UCN MMP11 ITGA8 RAB27B CSDC2 EXTL1 RRAD RCAN2 PTPRQ OLFM2 PDE2A KCNK15 ST6GALNAC3 XRCC3 KRT34 TBC1D31 BARD1 ZFP36 RNF39 CMPK2 PRKG2 KCNE3 MICOS10-NBL1 GALNT12 WDR76 MTMR7 TGFA CCDC180 CCDC138 CORO1A LAGE3 PER3 FOSB ESPL1 TNXB MAD2L1 PLEKHG2 DIPK1B DLEC1 RIPK4 ACTG1 MYBL2 IFIT2 BCHE ZGRF1 MBOAT1 OASL PSG2 SMCO4 CFAP221 SPC25 CXCL14 SLC38A11 DUSP6 SHROOM3 MAP3K8 PAQR4 PBK MAP2 FADS2 MTHFS GPR180 CYB561 CDC45 ACSS1 GRK3 TSSK3 MEX3A SLC44A3 PEX7 RFC3 ENPP5 CDC50B RPL39L TXNIP AQP3 SLC43A2 AMD1 DGKH ETNK2 PARD6G SCD APCDD1 PER1 TLCD3B HOMER2 PRXL2C COL21A1 TMEM35A SLC1A1 ATAD2 DPF1 BCAS1 CCDC39 SYTL5 JMJD4 EXO1 SRRM3 PGM1 DRP2 H2AC6 ITGA6 MANSC1 DACT3 LIG1 ARHGAP44 PCDH18 MPP7 SPIN4 ARHGAP27 MAN1C1 H2AC15 SLC5A12 ZNF749 DNHD1 TSHR TMPPE LMOD1 SRA1 RADX SEMA3D MUC20 NOX5 ETS2 LPAR4 TJP2 LNP1 HAGHL S100A3 CORO7-PAM16 MTURN NXPH3 CXCL16 DLGAP5 PSPN SASS6 NPAS3 TDO2 MSTO1 CENPF KANK4 HTR7 NPIPA5 MYC SHF APOBEC3B SLC38A4 EBF2 HEMK1 TRABD2B CYP27B1 P3H4 PID1 CLSPN CA13 RGL4 SLC9A9 CRYM FKBP14 KCNQ5 ZNF575 BCL11B NEDD9 POPDC2 NAALAD2 ENPP1 MXD3 RGS2 CDH18 PIK3R3 DNAJB9 FBXO48 CLDN15 MSMO1 ECE2 EPB41L4B CALML6 SEC16B AMIGO2 RNF150 LDLR JAG2 CXCL2 HPD D2HGDH NCAPH HASPIN MTFR2 NTN4 STIMATE-MUSTN1 POLE2 ERCC6L FKBP1B TSC22D3 MOGS SEMA6C BMP2 ANKAR PLPPR4 PLXDC1 HOXD4 MOB3B POC1B-GALNT4 BUB1B BRME1 SVIP ARNT2 SMOX GASK1B ARID5A CHRNA7 SMIM11 TSPAN11 MTUS2 LURAP1 PRELID3A NOSTRIN ALDH18A1 RASL10B BET1L EGF RUMY4 RMI2 SPTBN5 ZNF782 BHLHE40 DNER RAD51AP1 TRIB1 FAAP24 CAVIN2 KCNK6 HOXC5 PRR5-ARHGAP8 SLFN11 SIX1 VCAM1 ST8SIA4 WNT9A CDCA3 SAP30 KIF18B PPIL6 MCOLN3 MIS18A ARHGDIB EZH2 SLC1A4 TRIP13 KLF5 FBXL22 NHSL2 RFX8 MYLIP FNDC5 GAP43 RGS11 TNFRSF10A TMEM191B TRPA1 WNT2 U2AF1 FAM111B GPC2 CHRNE RASL11B GTSE1 TBC1D8B NSUN7 MYBL1 FRMPD3 IGF1 FZD8 ID4 GNA15 CCDC24 KLHDC7B NEURL1B LY75 SNX22 HVCN1 CDC25A SAXO4 PIM2 TIPE1 PEG10 PDE5A FILIP1 BEST1 RAD54L ADD2 HR CXCL11 GUCA1B GBP2 NCAPG FAM156A IL4I1 SGK1 EMP1 MROH6 KIF20A TNFAIP8 CIART EGR1 CFP ELOVL2 IL2RB TPH1 DRICH1 SRRM5 NR4A1 FN3K CDK1 ATAD5 CCDC120 SYNJ2BP-COX16 LMNB1 ZNF177 SPC24 MT1M MYO7B FCGR1A PYCARD EML5 FANCI UAP1 CCNE2 SH2D5 OSBP2 HMGN2 PCLAF DOC2A LRRTM2 CHAF1A CALB2 CYYR1 SLC29A4 TMEM225B ITGB8 TNFRSF19 SORT1 CPA4 GLDN FBXO39 TMEM106C IL33R ODC1 KDELR3 FMC1 CENPP TCF19 PRR19 SNCA CAMK2B RIBC2 HCN2 FBXO46 LGR5 ARL17B CLCNKA TNFRSF6B PHACTR2 IER2 FAM180A SEMA6A FRY CADPS2 SH3BGR EMP2 NOXO1 FLRT1 SCUBE3 CYP2B6 CCDC102B NMB CARNS1 NOD2 TFPI2 RTKN2 SORBS2 SPATA6L CARMIL1 FASN DLK2 SDCBP2 ZNF367 P3H2 HUNK TRIL GUCY1B1 KIF11 SPAG4 C4B PSMC3IP SKA1 RASL12 CDCP1 CIP2A P2RY11 SHTN1 TRIML2 BAALC DTL CAMK4 LRRC75A TLR2 CENPK PTTG1 COL11A2 APC2 ARHGAP45 PLCH1 PPARGC1A TM4SF1 DHDDS TMT1A SHROOM1 KCND1 PTCHD4 RGPD5 CD83 AMPH E2F8 MAPK13 LZTS1 C1orf198 PIMREG C8orf88 GDF1 ZNF124 MCM10 MCTP2 GPRASP1 DOCK4 NAT9 PYCR1 VTN LYPD1 IGSF3 PELI2 SCARA3 ZSCAN16 ZNF93 MSC ROS1 KLHL13 MAMSTR TRIM73 LOXL1 CNN1 DIAPH3 ASB9 IRX3 ZNG1F TTC34 TMSB15B CEMIP CENPI SALL2 PTPRF LPAR2 GNMT MYH1 XRCC2 BBOF1 CEACAM19 SMC4 TMEFF1 SSX2IP TMEM182 MCHR1 H2AX KDELR2 AKR1A1 HDAC5 FSD1 DTNA LFNG RCOR2 SYNE2 MYOZ1 FAM156B GCHFR FGD4 SKA3 NDUFC2-KCTD14 ZNF560 HSPB7 CACNB4 ARHGAP28 EIF3CL RAB42 ZNF709 MCM6 PABIR3 LIMD2 TST MCEE CHURC1-FNTB ORC1 RNASEH2A NPAS1 ABCB4 ZP3 CCNF MISP3 KIFC1 TBC1D3F TEDC2 RASGRP3 SLC17A9 C22orf23 RIBC1 MVD PRAM1 ZNF853 CCDC74B TMPRSS9 TRMT9B GDF6 ITPKA STAP2 ST3GAL6 MACIR TLCD4-RWDD3 FAM86B2 SPTBN2 FKBP1C RIMBP3 DHFR SESN3 PROM2 SERPINB2 CLCA2 DNAI4 CAMK2A PDZK1 INSIG1 RSAD2 PTGER4 GATA6 CTAGE8 SERP1 PLCXD3 TRPC3 FAM167A IQGAP3 GFUS DUOX1 ITIH4 SAPCD2 SCD5 CDKN2D TRAPPC6A PRSS35 CCN4 TTC12 FBXO36 SEMA7A ACTC1 NUDT17 SLX1B KCNK1 MEF2C KIF15 CAPS2 ARHGAP42 CHDH MKI67 AKR1B10 LTB4R ESCO2 DKK2 HAS2 TMEM198 DEPDC1B VSTM2L CDKN2C MIOX TRIM9 AURKB NME1-NME2 CENPS-CORT MALL HSPB1 GPC4 CEND1 ANOS1 SOX8 C11orf87 NTN5 EYA2 MND1 POLD1 SLC49A3 FANCD2 NCR3LG1 FDFT1 TMEM106A TRIM59 MTSS2 EME1 ZNF675 JAK3 SPAG5 EPHA3 GRIP2 IL17RB NFATC2 MCM4 CYP7B1 TRAM1L1 TVP23C-CDRT4 FANCA CACNA1G NPR3 GMNN HSFX2 TK1 TENT5C RGCC BIRC5 STX1A ZNF559-ZNF177 MEX3D MCM3 TPGS1 TMEM243 CATSPERT PROCA1 DACT1 BRCA1 SPEF2 GINS1 MLPH PGM3 SLC9A7 RNF122 FOS CENPH
Column: 41416_2020_891_MOESM2_ESM.xlsx-A_-_Gene_expression_FC1_5-Unnamed_20

Genes (33): SLFN5 NEDD8-MDP1 ADM2 HAS3 TST SPC25 UHRF1 AURKB NUPR1 EIF3CL H4C15 SPOCD1 FAM111B VLDLR FBXW8 OVGP1 FOS POC1B-GALNT4 KIF20A CDCA3 POLE2 ICA1 APC2 SMIM11 TSC22D3 VEGFA SLC1A4 HPN SERPINE1 SARM1 SLC7A11 FAM162B DDIT4
Column: 41416_2020_891_MOESM2_ESM.xlsx-B_-_commonly_deregulated_in_GCT-Unnamed_0

Genes (86): KIF11 LZTS1 FOXM1 ASPM MAPK12 KNSTRN BUB1 KIF23 TPX2 CLSPN SMC2 NDC80 NUSAP1 OIP5 RGCC ESCO2 E2F7 SPC24 NEK2 CCNB1 SKA3 AURKB MISP DUSP1 UHRF1 CDCA3 FBXO5 AURKA CCNB2 H2AX KIFC1 ANLN ECT2 KNL1 CENPE CCNB3 CENPW KIF2C SMC4 DLGAP5 CCNF NCAPG WEE1 DDIT3 E2F2 CDCA8 KLHL13 AURKC HJURP SIAH2 KIF18B PRC1 SPAG5 CDCA2 CIT CENPS CENPF SGO2 CDKN2C CCND1 CENPA ERCC6L DDIAS CEP55 NUF2 CIB1 CCNA2 CDK1 NCAPH SPIN2B NCAPD2 SPC25 STAG3 MKI67 UHRF2 E2F8 KCTD11 BRCA1 SACK1D MELK SKA1 TICRR CDC25A DSCC1 CCNE2 SGSM3
Column: 41416_2020_891_MOESM2_ESM.xlsx-D_-_GO_Cell_cycle_genes-Seminoma

Genes (45): TEX14 KIF2C SYCE1 CCNF RACGAP1 MCM5 PLK1 NSL1 CGREF1 KRT18 AURKB DDIT3 CCNB1 KIFC1 CENPW MCM6 PCNP KLLN SACK1D E2F8 CDC20 CDC45 SPC25 KIF18B PRC1 ZNF207 E2F1 E2F2 CDCA3 USP3 MCM7 SPC24 UHRF1 KIF23 CDK14 SYCP1 SASS6 TRIOBP CD2AP TIPIN REEP3 CENPS MCM4 TXNIP ARL8A
Column: 41416_2020_891_MOESM2_ESM.xlsx-D_-_GO_Cell_cycle_genes-ECs

Genes (30): CDC20 SPC25 PARD6A SYCP2 TEX14 STAG3 AURKB URGCP MAPK4 AURKA CCNB3 CAMK1 PRKCE SPAG8 CENPA PMF1-BGLAP H2AX CHEK2 UHRF1 NEDD9 PLK1 CDCA3 CDKN3 STOX1 DMC1 OIP5 PARD3B PSRC1 SYCE2 PTTG1
Column: 41416_2020_891_MOESM2_ESM.xlsx-D_-_GO_Cell_cycle_genes-Choriocarcinomas

Genes (102): ANLN SMC2 CCNE2 E2F8 RBL1 HASPIN MKI67 PIMREG TXNIP NCAPG DSCC1 CDCA5 NUSAP1 HJURP E2F1 PIM2 BIRC5 MCM5 CENPS-CORT SPAG5 NCAPH MCM3 CHAF1B LZTS1 MAD2L1 CCNA2 ERCC6L CDKN2C KIFC1 DMC1 FANCD2 MAP3K8 MIS18A NCAPG2 CLSPN MCM4 TIMELESS PKMYT1 AURKB MCM6 CCND1 CDC25A CDKN2D PARD6G STAG3 RGS2 E2F2 NDC80 CCNF UHRF1 KLHL13 CDCA4 FANCI CENPE SPC25 CHAF1A SMC4 CDK2 FOXM1 NEDD9 CENPF ASPM CDK1 CDC45 FSD1 HELLS DUSP1 ZWINT SGO1 MCM8 RBM38 KIF11 BUB1B TPX2 GAS1 BRCA1 GMNN CDT1 CCNE1 MCM2 H2AX KNTC1 DLGAP5 SKA3 SPC24 CDC6 CGREF1 SMPD3 SASS6 AURKA CDCA7 HAUS8 RGCC KIF18B MAPK13 CDCA3 ESCO2 CEP55 PTTG1 KNL1 LIG1 SKA1
Column: 41416_2020_891_MOESM2_ESM.xlsx-D_-_GO_Cell_cycle_genes-Fibroblasts

Genes (42): CDKN2D GMNN HASPIN BUB1B ZWINT FANCD2 CDC6 CDCA4 SMPD3 KNTC1 FSD1 SGO1 PIMREG PIM2 HAUS8 MCM3 GAS1 CDCA7 CCNE1 CDT1 MIS18A MCM8 MAPK13 FANCI RBL1 CHAF1B CENPS-CORT RGS2 PARD6G MCM2 BIRC5 CDCA5 CDK2 LIG1 CHAF1A MAD2L1 RBM38 TIMELESS PKMYT1 HELLS NCAPG2 MAP3K8
Column: 41416_2020_891_MOESM2_ESM.xlsx-D_-_GO_Cell_cycle_genes-In_fibroblasts_only

Genes (56): CDC27 CDC40 CDKN2D CDC26 CDK3 CCNE1 CCNB1 CDC5L CDCA4 E2F5 E2F1 CCNE2 CDKN1A E2F2 CDC25B CDKN1B CDC37 CDC25C CDC16 CCNA2 CDK2 CDKN2B CDC42 CDC14B CDKN3 CCND1 CDC73 CDCA3 CCNC CDC7 CDC20 CCND3 CDC6 CDKN2C E2F6 CDK7 E2F4 CDC23 CCNB3 CDC25A CCNA1 CDKN1C CDKN2A CDCA2 E2F3 CDC20B CCND2 CDC123 CDK1 E2F8 E2F7 CDC14A CDK6 CDK4 CCNB2 CDC34
Column: 41416_2020_891_MOESM2_ESM.xlsx-E_-_cell_cycle_related_genes-Unnamed_1

Genes (84): UBE2S KAT2B CDC5L CKS2 CDC27 WTAP NAE1 ZWILCH HAUS1 SYCP3 PDS5B CDC25C PRNP DBF4 RASSF1 SKA2 GPER1 TENT4B CDK20 DCLRE1A PPM1D WAPL SPDL1 PPP1CC CDK2AP1 USP2 ANKRD53 LZTS2 CENPV MASTL CKAP2 NASP DYNC1LI1 TACC3 ARHGEF2 PRPF40A ITGB3BP HAUS2 INCENP HMGA2 GADD45A CASP8AP2 PRCC SEH1L CDC7 TERF1 PLK3 RASSF4 KLHL42 VRK1 TFDP1 CDCA7L KLHL22 SUV39H2 CETN3 MARVELD1 MDC1 SMC3 TXLNG EID1 BCCIP USP16 BEX2 RB1 MIS18BP1 UBE2C KLK10 BORA UBA3 CNTRL CCNA1 HAUS6 LRRCC1 MCMBP CDK3 MNAT1 RECQL5 CHEK1 APPL1 BRINP1 KIF20B DSN1 SPDYA LIN9
Column: 41416_2020_891_MOESM2_ESM.xlsx-F_-_2102EP_G2-arrest-2102EP_-_GCT_cell_lines_MPAF

Genes (15): BORA CDC7 HAUS2 CHEK1 CDK3 CDC25C MASTL HAUS1 PLK3 HMGA2 NAE1 PPM1D TERF1 CNTRL HAUS6
Column: 41416_2020_891_MOESM2_ESM.xlsx-F_-_2102EP_G2-arrest-Genes_enriched_in_at_least_2_categories

Paper: PMC7403155 (part 2 of 2)
